Paper: PMC4047921
Source: Rummagene, which extracts columns of genes from supplementary tables. Genes are given as human symbols even where the study used another organism, and not in the table's order.

Column: cddis2014219x3.doc-0-Gene
Caption: Click here for additional data file
Genes (7): MYB, MYC, POU5F1, TCEAL1, TCF4, WIF1, WNT3A
